Source: Rummagene, which extracts columns of genes from supplementary tables. Genes are given as human symbols even where the study used another organism, and not in the table's order.

Genes (161): ACADVL, ACAP1, ACTR6, ADAMTS14, ADIRF, AHI1, AIFM2, ALDH8A1, ALOX12, ALOX12B, ALOX15B, ALOXE3, ANKS1B, APAF1, ARHGEF15, ASGR2, ATP1B2, AURKB, BCL6B, BCLAF1, BLTP3B, BMPR1A, BORCS6, CADPS, CCDC42, CD68, CHD3, CHRNB1, CLDN7, CNTROB, COL13A1, CTC1, CTDNEP1, DEK, DEPDC4, DLG4, DNAH2, DVL2, EFNB3, EIF4A1, EIF4EBP2, EIF5A, ELP5, FAM25A, FEZF2, FGF11, FHIT, FXR2, GABARAP, GARIN6, GAS2L3, GLUD1, GPRIN2, GPS2, GRID1, GUCY2D, HBS1L, HES7, HK1, HKDC1, HRH4, ID4, IKBIP, IMPACT, KCNAB3, KCTD11, KDM1B, KDM6B, KIF13A, KRABD2, LDB3, LRRC20, MAP3K5, MAP7, MBOAT1, MFSD6L, MMRN2, MPDU1, MTFR2, MYB, MYH10, NAA38, NDEL1, NEURL4, NEUROG3, NHLRC1, NLGN2, NODAL, NPFFR1, NR1H4, NTN1, ODF4, OPN4, OSBPL1A, PALD1, PCBD1, PDE7B, PELP1, PER1, PEX7, PFAS, PHF23, PIK3R5, PIK3R6, PLSCR3, POLR2A, PPA1, PRF1, PRKDC, PSMA8, PTPRG, RANGRF, RNASEK, RNF144B, RPL26, SAR1A, SAT2, SCYL2, SENP3, SGPL1, SHBG, SHLD2, SLC16A11, SLC16A13, SLC17A8, SLC25A3, SLC25A35, SLC29A3, SLC2A4, SLC35D3, SLC35G6, SLITRK5, SNCG, SOX15, SPEM1, SPIDR, SS18, STX8, TACR2, TAF4B, TBATA, TMEM107, TMEM256, TMEM88, TMEM95, TMPO, TNFSF12, TNFSF13, TNK1, TP53, TPMT, TRAPPC1, TSPAN15, TYSND1, UNC5B, VAMP2, WAPL, WRAP53, YBX2, ZBTB4, ZNF521
Column: 12711_2017_316_MOESM1_ESM.xlsx-additional_file_1-Unnamed_4
Caption: A total of **1**  Additional file 1. Positional candidate genes located within 1 Mb from significant markers

Paper: PMC5408376
